Paper: PMC12508259
Gene lists read by software from the paper's tables and supplementary files (Rummagene). Names were converted to human gene symbols, whatever the organism studied; row order is not kept.

Column: JEV2-14-e70176-s001.xlsx-STable6-AR_Activity
Genes (9): RAB3B, PLPP1, STEAP2, KLK2, ACSL3, KLK3, NKX3-1, FKBP5, STEAP1

Column: JEV2-14-e70176-s001.xlsx-STable6-Unnamed_1
Genes (19): PMEPA1, NNMT, ABCC4, KLK2, GNMT, MAF, ELL2, MED28, PTGER4, CENPN, NKX3-1, C1orf116, EAF2, FKBP5, ADAM7, KLK3, ZBTB10, ACSL3, HERC3

Column: JEV2-14-e70176-s001.xlsx-STable6-Unnamed_2
Genes (92): DPH1, SELENOP, ELOVL5, HERC3, MYC, TNFAIP8, TPD52, GSR, H1-0, IDI1, DHCR24, KRT19, SAT1, HMGCS1, SORD, LMAN1, MAF, PALM2AKAP2, FKBP5, TULP4, SDC4, SCD, UNC13B, ACSL3, INPP4B, AZGP1, CDK8, PMEPA1, HES6, DCTN3, KRT8, PHYH, CTBP1, ADRM1, SCNN1A, ACTN1, MYL12A, B4GALT1, APPBP2, PGM3, PIK3R3, LIFR, NKX3-1, PIAS1, SMS, ST7, RAB4A, ANKH, ID2, UGDH, MERTK, HPGD, DBI, SPDEF, SEC24D, SLC26A2, ABCC4, PLPP1, DDC, NDRG1, RBM10, STK39, PEG3, AKAP12, PDLIM5, B2M, PTPN21, FN1, VAPA, ITGAV, SGK1, SRP19, PRKD1, KLK3, KLK2, ELL2, TMPRSS2, KLK4, ORM1, KLF4, TSC22D1, BCHE, UAP1, GUCY1A1, IQGAP2, ALDH1A3, CPD, DNAJB9, CAMKK2, ABHD2, MMP16, SNAP25

Column: JEV2-14-e70176-s001.xlsx-STable6-Neuroendocrine_Activity_Che_et_al
Genes (99): NR0B2, ST8SIA5, NPPA, CADPS, ARHGDIG, SCN3A, INSM1, IQSEC3, FIBCD1, SYT4, JAKMIP2, SYP, MAOB, ASGR2, NDST4, SRRM4, KIF1A, TAAR1, RAB39B, ASPNAT, SLC35D3, ELAVL4, NRXN1, SHISAL1, LINGO2, PKD2L1, NOL4, KCNJ12, SYT1, PEX5L, TMEM176A, DUSP26, EPHB1, ISX, DDC, SCG3, SNAP25, SLC8A1, RBFOX1, TPH1, RGS7, HEPACAM2, CEND1, DAB1, SLC38A11, SORCS1, SCG2, UCHL1, TAGLN3, KLK12, NELL2, CHGA, CXCR5, CCDC187, GRP, STMN2, SLC18A1, KCNJ6, ST18, ASCL1, MAP1A, KCNB2, SCGN, BSN, GRIN3A, PHGR1, AOC1, PTPRN, SYN3, FGF14, HCN2, SYT11, LCN15, ANK2, ZACN, CELF3, PCSK1, INA, RIIAD1, SPX, GPR55, TMEM176B, NELL1, PPFIA2, MS4A8, SYT13, LY6H, C11orf16, CALCA, FOXA2, PCSK2, SCG5, CRMP1, NKAIN2, CDK5R2, HTR3C, B3GALT2, NRSN1, FXYD6

Column: JEV2-14-e70176-s001.xlsx-STable6-Luminal_Activity_Che_et_al
Genes (67): AGR2, IL6ST, ADIRF, GOLM1, SERF2, B2M, SAT1, ZG16B, NPDC1, JUN, SEC11C, NKX3-1, HMGCS1, GADD45B, RPS27L, SLC44A4, SPINK1, SMIM14, MT1E, SLC12A2, PSCA, BACE2, KLK2, RASEF, AZGP1, ACP3, CPE, TSPAN8, PMEPA1, TXNIP, UQCRQ, TMC5, MT1F, SLC39A6, MT2A, TMPRSS2, CLDN3, STEAP2, PLPP1, RAB27B, MT1G, ELF3, RNF144B, TFF1, H2AJ, PPP3CA, DSC2, DBI, FXYD3, MSMB, INSIG1, FDPS, KLK3, SORD, NDRG1, TPD52, CD24, TSC22D1, LMO7, ELOVL5, RDH11, ABHD2, ALDH1A3, DHRS7, PLA2G2A, CIB1, KLK4

Column: JEV2-14-e70176-s001.xlsx-STable6-Basal_Activity_Che_et_al
Genes (29): STK17A, TIMP3, CRYAB, FHL2, HSPA1A, HBEGF, KRT14, S100A2, KRT15, HSPA1B, DEFB1, RGCC, EDN1, TAGLN, MYL9, ZFP36L2, MYC, DKK1, PHLDA1, PALLD, CLU, F3, KRT17, CAV2, KRT5, SERPINF1, CAV1, CCN1, DST

Column: JEV2-14-e70176-s001.xlsx-STable6-NE_Score_70_genes_Beltran_et_al
Genes (70): GATA2, GPX2, PAX8, NUP93, KLK4, TRIM33, ETV5, SYT11, RBBP6, SEZ6, RGS7, CCND1, PSCA, RIPK2, MYCN, EFNA4, JAKMIP2, CAND2, BRINP1, MMP2, ST8SIA3, ASXL3, EVPL, RGS10, SEM1, TRIM9, HOXB13, SLC25A37, PROX1, EPN3, RB1, RAB27B, KIAA0408, ARHGAP8, KLK3, GNAO1, CREBBP, SPDEF, SLC44A4, CARMIL3, LMAN1L, MAPKAPK3, PIEZO1, PCSK1, CATSPERB, PRR5-ARHGAP8, CIITA, SCG3, CSDE1, AURKA, DNMT1, NRSN1, NKX3-1, OPHN1, KCND2, FHIT, TC2N, MTCL3, FOXP1, SEC11C, AR, HERPUD1, MAP10, EZH2, SVOP, DICER1, KCNB2, MYH9, UPK2, CYLD

Column: JEV2-14-e70176-s001.xlsx-STable8-Unnamed_0
Genes (36): CD276, STEAP2, PTP4A1, MKRN2, CCDC124, EIF3G, VPS37A, FOLH1, EDF1, RBM3, AGRN, RPLP1, MVB12A, LARP1, ATXN3, REPS2, MBNL1, NEO1, MYO6, SPON2, PKP4, PPIL1, CSNK1G3, PROM2, PDPK1, PACSIN3, EEF1A2, SRSF3, CLTCL1, CTBP1, OCLN, EPCAM, HIP1, THEM6, STEAP1, PABPC4

Column: JEV2-14-e70176-s001.xlsx-STable9-Unnamed_0
Genes (27): CFL2, ADGRE5, PALS2, TAX1BP3, ADK, SPAG1, EHBP1, PLAU, PPFIBP1, PPFIA1, PDXK, PATJ, PALS1, SDC1, PANK4, EGFR, TMSB10, TAX1BP1, GIPC1, TUBA1C, PLEKHG3, ATAD3A, ITPA, STRN, TMSB4X, TP53I3, CLNS1A
